Paper: PMC11570452
Source: Rummagene, which extracts columns of genes from supplementary tables. Genes are given as human symbols even where the study used another organism, and not in the table's order.

Column: mmc11.xlsx-S-Table_14-Unnamed_1
Genes (171): ABR, ACTN4, AGAP2, AIFM1, AMIGO2, AMZ2, ANKH, ANXA1, AOPEP, AP2A2, ARPC1A, ATL3, ATP6AP2, ATP8B2, AXL, C19orf53, C1R, C1S, C3, C5orf22, CACNA1H, CAMK2B, CAP1, CCN1, CDC50B, CDS2, CEP126, CEP164, CHMP6, CHRND, CISD1, CNNM2, COA8, COL18A1, COL6A1, COL6A2, COL8A1, COQ9, CRIM1, CRIP2, CSRP2, CYP4X1, DCN, DCTPP1, DENR, ECHDC1, EFEMP1, EFHD1, EFR3B, EI24, EIF2AK1, EIF3J, ELN, EMC6, EPHA3, FBLN5, FBXO17, FBXO7, FEM1A, FUNDC2, FYTTD1, GLRX2, GLS, HDDC2, HINT3, HOXA10, ILK, ISCA1, ISLR, ISOC2, ITGA3, ITGA8, ITIH5, KBTBD12, KY, LAMA5, LAMB2, LAPTM4B, LEPR, LRRC20, LTBP1, LTBP2, LTBP4, LYPLA1, MAP2K3, MAPK9, MAPKAPK3, MCRIP2, METTL9, MICOS10, MIPEP, MMAB, MPEG1, MRPS35, MTIF2, NACAD, NBPF1, NBPF8, NCBP2AS2, NCF2, NDE1, NDUFV3, NPTXR, NTPCR, PARD3B, PCBD2, PCNX1, PDE1A, PDE4DIP, PICALM, PIK3CD, PITPNB, PKIA, PLEKHG3, PLGRKT, PLXNA3, PLXNB2, PNMA1, PPP1R12C, PRDM16, PRMT2IP, PTPN13, PTPRG, PXDC1, RAB18, RAB6B, RAVER2, RBPMS2, RNF141, RNF5, ROCK1, RPS2, S100A4, SCRN1, SERPING1, SFXN3, SGSM1, SLC25A46, SLC8B1, SLN, SMCO1, SMPX, SNCG, SOD3, SPTAN1, STAU2, STRN3, SVEP1, TBL1X, TCAIM, TGM2, THBS3, TLN1, TMEM11, TMEM203, TMOD2, TNXB, UBE2G2, UGP2, UQCC1, UQCC6, VASN, VAT1, VIM, VIT, VTA1, WDR77, WTIP, YME1L1, YWHAG, ZDHHC4
